Source: Rummagene, which extracts columns of genes from supplementary tables. Genes are given as human symbols even where the study used another organism, and not in the table's order.

Genes (6): NLRP6 NLRP1 NLRP12 AIM2 NLRC4 NLRP3
Column: fimmu-09-03028.nxml--Inflammasome_complex_proteins
Caption: IL-**1**  Pro-tumor and anti-tumor activity of inflammasomes in various cancer typesNLRP1NLRP3NLRC4NLRP6NLRP12AIM2

Paper: PMC6315184
